Paper: PMC7710437
Source: Rummagene, which extracts columns of genes from supplementary tables. Genes are given as human symbols even where the study used another organism, and not in the table's order.

Column: 9010314.f1.doc-1-Gene
Caption: Figure S1: the conservation of novel lncRNAs and mRNAs among chromosomes. Figure S2: bioinformation analysis by enrichment analysis of pathways and GO terms for T1D-lncRNA using optimized data. The top 20 GO terms of lncRNAs enriched in (a) biological processes (BP), (b) molecular functions (MF), and (c) cellular components (CC). The number of enriched genes is indicated with size of the circle, the FDR ranges from red to green as expressed in different colors, and p value grows in the process of red to green calibration. Figure S3: bioinformation analysis by enrichment analysis of pathways and GO terms for T1D-mRNA using optimized data. The top 20 GO terms of mRNA enriched in (a) biological processes (BP), (b) molecular functions (MF), and (c) cellular components (CC). The number of enriched genes is indicated with size of the circle, the FDR ranges from red to green as expressed in different colors, and p value grows in the process of red to green calibration. Table S1: information of 393 significantly differentially expressed T1D-lncRNAs. The identified 393 differentially expressed T1D-lncRNAs (69 downregulated and 324 upregulated) between T1D and healthy control, in which 150 were antisense, 220 were intergenic (lincRNA), and 23 belonged to other subtypes (FDR: false discovery rate). Table S2: the information of 311 significantly differentially expressed T1D-mRNAs and healthy control. Table S3: the four positive lncRNAs and their targets of predicted mRNAs. Four lncRNAs were predicted with mRNA targets related to 32 genes. A total of 16 genes were included in the network of MSTRG.63013, with a correlation score of more than 0.9, and there were 8 genes within 50 kb of MSTRG.63013  Click here for additional data file
Genes (304): ABCC6 ADORA3 AKAP12 AKAP5 ALPK2 ANKRD22 ANKRD34B AOC1 APOBR ARHGAP21 ARL11 ARMH2 ATF3 ATP2B2 AVIL AVPR1A B3GNT8 B4GALT6 BATF2 BICDL2 BST1 BTG3 C19orf38 C1orf21 CADM4 CAPNS2 CARMIL3 CCDC59 CCNE2 CCNL1 CD1B CD300LD CD52 CD69 CD82 CDA CEACAM3 CEBPE CENPE CENPU CEP78 CFAP210 CHSY3 CKLF CLDND1 CLEC7A CMTM2 COL4A2 COL9A3 CPA3 CPE CSF1 CSTA CTSD CXXC4 CYP19A1 CYP26B1 DEF8 DHRS12 DHRS9 DPEP2 DRC1 DRC12 DTHD1 DTX4 DUSP10 DUSP2 DUSP5 EGLN2 EIF3CL ELAPOR1 ELF3 EPB41L4A EPHB4 EREG ERRFI1 ESRRA ETV1 ETV7 FAM3B FBXL22 FLCN FLT1 FOSB FRMD3 GDPD3 GFPT2 GHR GOLM1 GPR15 GPR162 GPSM3 GRB14 GSN GZF1 GZMB H1-4 H2AC14 H2BC15 H4C16 H4C3 H4C4 HAUS4 HBD HBE1 HBEGF HDIP1 HLA-DRB5 HPGD HRK HSDL2 HYAL2 ID1 IDO1 IFI6 IFIT1 IFITM3 IFNG IGF2 IGFBP3 IL10 IL17RA IL31RA ISG15 ISG20 JAML JUN JUND KCNJ2 KCNS1 KIAA0319 KIF20B KIF21A KITLG KLF10 KLF4 KLHL21 KLRC2 KLRF1 KREMEN1 KRT1 LAMTOR4 LANCL3 LCA5 LGR6 LIAT1 LOC102724428 LRP2BP LRRCC1 LSMEM2 LST1 MAPK10 MCOLN3 MICOS13 MLF1 MOB1B MPZL3 MTHFS MYBL1 MYO16 MYO3B MYO6 NATD1 NCKAP1 NDUFA1 NEXMIF NEXN NKX3-1 NOMO3 NOP10 NQO2 NR4A1 NR4A2 NR4A3 NYAP2 OASL OLFML3 OLIG2 ORAI2 ORAI3 ORM1 OXER1 OXTR P2RY14 PALLD PAPPA PCDH1 PCDHGA11 PCDHGB6 PDE4D PDGFD PDGFRA PEBP4 PFKFB2 PFKFB4 PGLYRP1 PIGA PLEKHA5 PNMA6A POLR2L PRDX5 PRKD1 PRL PRR13 PRSS23 PRSS36 PSMB10 PTGER3 PTPRG PTPRM PYHIN1 RAB43 RABAC1 RGS1 RIMBP2 RNASEL RNF122 RNF144B RPL27 RPL35A RPL37A RPL39 RPL41 RPS12 RPS29 RPS6KA6 RRAGD RSAD2 S100A12 S100A4 S100A6 S100A8 S100P S1PR4 SATB2 SBDS SCARF1 SERF1A SERPING1 SGO2 SH3RF3 SIGLEC9 SIK1 SIRPD SLC16A11 SLC51A SLIT1 SMPD3 SNAP25 SNX11 SOFU1 SORCS3 SOWAHD SPARCL1 SPATA32 SPSB2 SQOR ST20-MTHFS ST3GAL2 ST3GAL6 ST8SIA6 STARD10 SYNM TAFA2 TAMALIN TC2N TDRD15 TENT5C TFEC TGFBR3 TIMP3 TLR9 TMEM121B TMEM240 TMEM272 TMIGD3 TMSB10 TNF TNFRSF12A TNFSF14 TNFSF9 TNNT1 TPST1 TRA2B TTK TTLL7 TUBB2A TUSC3 TWF2 TWSG1 TZMP1 UMODL1 UPB1 VASP VEGFA VSIG10 WNT8B XKR3 XKRX YPEL3 ZBTB10 ZNF367 ZNF385D ZNF746

Column: 9010314.f1.doc-2-Gene_Name
Genes (31): BICDL2 CCDC159 CGGBP1 CLDN9 CYCS DHX29 DNAJC21 DOCK6 FAM117A FYTTD1 G3BP2 GREP1 HCFC1R1 IL32 IPO5 KPNA3 MRPL32 PARP12 PLPPR2 PSMD14 RANBP6 RECQL SLC35B1 SPOP THAP12 THOC6 TMEM205 TNFRSF12A VPS26A YME1L1 ZSCAN10
